Paper: PMC8748689 (part 9 of 9)
Gene lists read by software from the paper's tables and supplementary files (Rummagene). Names were converted to human gene symbols, whatever the organism studied; row order is not kept.

Column: 41467_2021_27651_MOESM12_ESM.xlsx-Fig_2a-Unnamed_2
Genes (138): PRKCQ, TVP23B, ALG3, ATR, TRAF2, EXOC7, RBBP4, PIGU, DLST, RND2, PIGK, YLPM1, IREB2, SEPSECS, PSTPIP2, SLC33A1, SSU72, TLCD1, TMX2, PAK2, NUDCD2, ATP6V1H, CCNC, MED7, OTULIN, BRWD3, MED23, TRIP11, APRT, BRINP2, CHIC2, HNRNPF, SLC7A11, DSCC1, PLPP2, OSGEPL1, CCS, MCL1, VPS33A, RNF31, SLC35A1, ASNSD1, VPS11, FNBP4, UGGT1, GSS, GRAMD1B, SPTLC2, RBCK1, SMARCE1, IKBKG, DDX20, GPX1, RAB1A, TMED2, TMED10, VPS4B, GPX4, PTAR1, CYLD, ITGAV, MAP3K7, ARF6, IPO11, CALR, ERI1, ALK, EEFSEC, MTCH1, ANKRD46, MOGS, ATG13, KCTD2, ROPN1, N4BP1, RARS2, AIP, LARP4, GNB2, ATG5, PIH1D1, VPS29, MRPS21, RPL22L1, RCE1, RHBDL2, KMT2D, UBTD1, ALG8, LMAN2, CWC27, UBR4, RAD51D, ARF3, NMT2, CCNA2, DDX42, RER1, USP24, EI24, B3GLCT, LAMTOR4, STUB1, AKT1, UBA6, PARN, CKS1B, CHTF8, PIGS, SCYL1, CCDC134, PPCS, MEGF8, RELA, USP18, FITM2, GNE, PTPN2, SPTLC1, UBE2N, ANP32B, UGP2, HSD17B12, LRRTM4, SOCS1, RBM34, TRAF3, TERT, ATF4, MC1R, HSD17B10, PRRC2A, RWDD1, GPAA1, CROCC, PRDM10, NRBF2, BIRC2

Column: 41467_2021_27651_MOESM12_ESM.xlsx-Fig_2a-Unnamed_3
Genes (108): SRP54, PSMB5, ACY1, MLANA, KCNMA1, NLGN3, HNRNPAB, COL17A1, PROM2, VPS37D, PSMA6, PMAIP1, NIP7, MAU2, MIPOL1, FAM86B1, FSHB, JAK1, ZNF716, B2M, RPL24, TCEAL7, ANG, NOP53, OTC, RTF1, EEF2, IFNA8, CMTM6, MAD2L1, DHRS4L2, RNPS1, FCHO2, RPL38, BANK1, FADD, RPL23A, BRAF, ASH2L, RPL23, SKA3, SEC61A1, STK38, TAF3, ZNF430, SULT1A1, EEF1B2, RBM18, TAP1, CASP8, GABPA, TBP, USP10, SCMH1, SUPT6H, CLPSL2, FOXM1, KIF11, EQTN, PLD3, TAF5, RPS10, CRKL, STAT1, TAP2, RPL18A, TAPBP, DNASE1L3, SEMA6B, HLA-A, DNTTIP2, KHDRBS1, POU2F1, MSN, RPL9, KCNRG, RPL8, AURKA, GTF2H5, U2SURP, CCP110, LRTM2, MBTPS2, ELP5, RPL10A, ROM1, INPP4B, RAD1, ANKLE2, ARIH1, GPX8, TM4SF1, VHL, IFNGR2, WAC, ACTG1, SLC1A7, SP1, SOX10, NIPBL, RIPK1, PRPF40A, EPS15L1, APLNR, CD58, NHLRC3, SLC25A51, NUDT5

Column: 41467_2021_27651_MOESM12_ESM.xlsx-Fig_2a-Unnamed_4
Genes (70): RB1, JAK2, IL12A, TINAGL1, CBX6, DICER1, TAF1, NCOR2, SMARCB1, MTA3, SMNDC1, PRKAB2, SIRT1, TNFSF9, CTNNB1, PHF8, ATAD2B, RNF40, KRAS, TDRKH, RAB33B, ARID2, HLTF, ALKBH3, CTCF, HEMK1, PSMA3, ASH2L, KDM4D, CDC5L, TAF8, TADA1, ENG, NAP1L3, KLRK1, UHRF2, PSMB8, HIF1A, RCOR2, ASH1L, RELB, ASF1A, BTG3, APC, PTEN, DNMT3B, LGALS9, PAX5, LTBR, MAPK3, STAT1, GRHL1, PHC2, HDAC10, TAP2, SMC3, TRIM28, RUVBL1, SETD5, BAHD1, CXCR4, MTA2, RNASE12, MSL3, INTS12, TSC1, BAZ2B, SMARCA1, ING3, KDM5A

Column: 41467_2021_27651_MOESM12_ESM.xlsx-Fig_2a-Unnamed_5
Genes (179): VPS4B, WDR83, BRPF1, MOGS, JAK2, RIC1, PCED1B, PSMB8, ATP13A1, CEP55, USP7, HIRA, RNF31, HCFC2, PIGT, SRRT, EMC6, IKBKG, UBE2G2, IKBKB, DCP1A, VDAC2, KLF16, RBCK1, PDIA3, S100PBP, PPP2R3C, STOML2, ACTB, OTUD5, MTA2, MAPK1, STAT1, ZCCHC14, MED24, DOT1L, PKN2, WIPI2, UXS1, GALE, ATG14, TMEM127, FNTB, KAT6A, ARF6, SARNP, F8A1, IFNGR2, TMEM208, ATG12, VPS16, RGP1, TRAF2, TRPM7, PPP1CA, IFNAR1, NPLOC4, MED16, DICER1, B2M, KMT2A, MGAT1, COX6C, CREBBP, HEXIM1, BOLA3, PDSS2, PIGQ, PIGK, PIGU, SETDB1, TFRC, RCE1, TNFRSF1A, UFC1, INO80, SMG7, ERAP1, IRF1, SETD1A, HLA-A, TRADD, VPS29, ATXN7L3, NDUFAF6, EMC8, IRF9, ATG5, TGFBR2, PPP2R2A, TAP2, SRSF7, SUSD6, PPP1R8, PSMG1, FITM2, HDAC1, VPS35, IST1, CFLAR, MAP3K7, ZC3H3, CHMP5, DNAJC13, DET1, EMC4, ATG9A, TAPBP, NXT1, SOCS1, CUL3, PIGS, ADAR, PRKCSH, PSMB9, AHSA1, STAT2, TNFAIP3, SCAF4, GLS, JAK1, WWP2, UBR5, TAB2, TNFRSF1B, TAP1, TAB1, CHIC2, RB1CC1, ANAPC15, CALR, EMC3, BECN1, SLC25A32, IFNGR1, ATG3, CAD, MEN1, ATG10, PTAR1, ATG101, UBE2N, IPPK, NUP188, EMC2, PI4KB, DPH5, SPCS1, PCBP2, JAGN1, RBM15, AGO2, HEMK2, ERP44, DNTTIP1, FAS, HSPA13, PDCD6IP, BCL2L1, JMJD6, BRAT1, OTULIN, VPS13A, ATG7, WDR7, PTPN2, IFNAR2, TBK1, YAP1, EIF3H, LIPT2, GPAA1, MED23, UFL1, ACAD9, NDUFA13, FADD, NCBP1, HDGFL2

Column: 41467_2021_27651_MOESM12_ESM.xlsx-Fig_2a-Unnamed_6
Genes (322): BCL2, CASP8, CDK4, AXIN1, XIAP, CASP3, NFKB1, CDH1, TPR, WNT3A, LAMC2, DAPK3, MLH1, MAPK1, SMAD3, EGFR, NRAS, WNT8A, MET, FZD9, WNT5A, HSP90B1, SPI1, TGFA, MAPK9, TCF7, FGF9, CSF1R, HSP90AA1, MSH6, VEGFC, EGF, GLI2, FZD5, ZBTB16, MSH2, RAC2, HHIP, BCR, CBLB, COL4A4, BRCA2, VHL, FGF2, WNT1, FGF11, PDGFB, IGF1, ETS1, BIRC3, FGF17, PDGFRA, PRKCG, RB1, CDKN1B, ERBB2, ARNT, CTNNA1, CSF2RA, FGF8, AKT1, BAD, MAP2K2, COL4A2, PIK3CD, AXIN2, RASSF1, PIK3CG, LAMB4, ITGB1, WNT2, NCOA4, CBL, ARNT2, FOS, GLI1, TRAF4, DVL3, PTCH2, WNT3, TP53, HGF, TGFBR2, WNT10A, CTNNA3, FZD8, RALB, AKT2, ITGA3, CHUK, RUNX1T1, KRAS, TRAF3, AR, JUN, LAMC1, JAK1, RHOA, CDKN2A, CRKL, HDAC2, SMO, RAD51, FZD6, PLCG1, FH, CKS1B, RARB, MAPK10, RAF1, PDGFRB, STAT3, FGF3, FGFR1, PML, FAS, MECOM, CDC42, LEF1, CTBP1, PIK3R1, PTK2, BAX, STAT5A, FGF12, CCND1, CSF3R, PIAS3, CRK, TGFB1, MDM2, ITGA2, TPM3, STAT1, ITGA6, FGFR3, TCF7L1, NFKBIA, FGFR2, CTNNA2, RXRB, HRAS, SLC2A1, WNT9A, WNT16, HDAC1, MMP2, WNT11, RBX1, CCNE1, EP300, CYCS, PIK3CB, RASSF5, ARAF, SUFU, FZD3, ITGA2B, LAMB2, MAPK8, DVL2, KLK3, RALGDS, PRKCA, DAPK2, TGFB2, TGFB3, WNT7A, BID, SKP2, VEGFB, PIAS4, WNT8B, CTBP2, PTEN, KITLG, CUL2, PTCH1, STK36, WNT4, EGLN1, COL4A6, FLT3LG, BCL2L1, FGF23, LAMC3, PPARG, FN1, PTGS2, CCNA1, GRB2, WNT5B, HIF1A, RAC1, BRAF, LAMA1, FGF13, PAX8, BMP2, GLI3, FGF20, AKT3, SHH, FZD2, FGF16, FGF19, TGFBR1, FGF18, FGF22, WNT2B, FGF14, RARA, FZD10, CDK2, PRKCB, PIAS2, VEGFA, LAMA2, IL6, COL4A1, WNT6, RXRG, PIK3R3, LAMB1, PGF, IKBKG, WNT7B, SMAD4, CBLC, FGF10, SMAD2, FGF21, DCC, CREBBP, APPL1, MMP1, TFG, LAMA5, TRAF2, MSH3, BMP4, DAPK1, NOS2, FLT3, CDKN2B, MAPK3, IGF1R, CASP9, WNT10B, MYC, KIT, MMP9, PIK3R5, LAMB3, TCF7L2, MTOR, JUP, FGF4, MAX, SOS2, RUNX1, PIK3R2, PLCG2, APC, PLD1, WNT9B, CXCL8, SOS1, LAMA4, FOXO1, FGF5, NTRK1, PIK3CA, PIAS1, IKBKB, CCDC6, CTNNB1, FASLG, PPARD, DVL1, RET, RELA, STAT5B, GSTP1, FZD4, LAMA3, FGF1, TRAF5, GSK3B, CEBPA, BIRC2, CDK6, FGF7, EGLN3, MITF, EPAS1, TRAF6, TRAF1, RXRA, BIRC5, EGLN2, PDGFA, FGF6, CDKN1A, HSP90AB1, FADD, RALA, RAC3, ABL1, E2F2, NKX3-1, E2F3, CCNE2, ITGAV, FZD1, NFKB2, APC2, FZD7, STK4, E2F1, MAP2K1, RALBP1

Column: 41467_2021_27651_MOESM12_ESM.xlsx-Fig_2b-Fig_2b
Genes (149): PPP2R1B, ROCK1, CTBP2, DVL3, PRKCB, WNT9B, MAPK10, WNT8A, LRP5, CTBP1, PLCB1, PRKCA, PPP3R1, RAC2, PRKACG, CAMK2B, PPP2R5E, CSNK1A1L, FZD9, RAC3, WNT1, DAAM1, WNT3A, DVL2, WNT16, FZD4, SFRP1, CREBBP, WNT8B, AXIN2, CCND1, PPP3CC, APC, PPP2CA, PPP2CB, PLCB4, PPP3R2, VANGL1, PSEN1, FZD6, WNT2B, WNT5B, FZD5, EP300, SFRP4, WNT2, FRAT2, FZD7, WNT3, WNT4, AXIN1, WNT7A, WNT10A, PRICKLE2, PLCB3, TBL1X, RAC1, MAP3K7, MYC, CCND2, PPP2R5C, SFRP2, CAMK2G, TCF7, CSNK1E, NFATC1, NFAT5, CAMK2A, NFATC4, PPP2R5D, CHD8, WNT11, CXXC4, PPP3CB, SIAH1, PORCN, LEF1, PPP2R1A, RUVBL1, SOX17, CTNNBIP1, WIF1, DVL1, CSNK2A2, CTNNB1, TP53, FZD8, PLCB2, SMAD2, CAMK2D, DKK4, PRICKLE1, FRAT1, SMAD4, WNT5A, CACYBP, FZD1, NFATC3, SFRP5, APC2, CSNK1A1, SMAD3, NFATC2, SENP2, NLK, TBL1Y, WNT7B, PPP3CA, CER1, FZD2, PPARD, MMP7, FBXW11, MAPK9, SKP1, FOSL1, MAPK8, VANGL2, PPP2R5B, GSK3B, DKK1, PRKCG, DAAM2, FZD10, WNT10B, PRKACA, CCND3, WNT6, DKK2, TBL1XR1, CSNK2A1, CUL1, WNT9A, PRKX, NKD2, PPP2R5A, JUN, TCF7L1, CHP2, FZD3, CSNK2B, NKD1, RBX1, RHOA, LRP6, ROCK2, BTRC, TCF7L2, PRKACB

Column: 41467_2021_27651_MOESM12_ESM.xlsx-Fig_4b-Fig_4b
Genes (497): PTPRJ, BTK, IRF5, GFPT2, DYNC2H1, AGTRAP, RPL37, ATP1B3, RPL30, KITLG, MYC, MRPS17, POU2F2, AP2A1, CNIH2, GLT8D2, GCNT2, TUBA4A, ARRB1, KDELR1, NFATC2, MCTS1, TRIB3, SYK, CALU, KDR, EIF2S3, KDM1A, LGALS3BP, RAB7A, RUNX1, EFNB2, FYCO1, TTC28, IRS1, PRKCA, EIF3M, RDX, GNAI1, CALR, CARD11, PLCG2, ALDH3A2, SIAE, SATB1, RPL32, BAG3, CD93, GRIN1, CLIC1, PYGL, MCM6, ADRB2, LGALS9, ACAT2, TEK, IL22RA1, PPP2CB, LYL1, ANXA2, ST3GAL4, GAPDH, CBR1, IFITM1, NDRG1, FANCI, AKR1B1, GRIA1, AOC3, ETS1, CD38, HTR6, IL12A, SVIL, COPZ2, SKAP1, GORASP1, HLA-DMB, LIFR, BAG2, TP53RK, STING1, PRRG4, SCARA3, SCARB2, ARHGEF1, AXL, SIRT7, ARPC5, P2RY12, SREBF1, PAFAH1B1, SURF4, AP1B1, PIK3C3, DUSP3, MYO1C, ATXN1, NUP210, MYCN, PIP4K2B, SCARB1, PABPC1, TXNDC15, PRKN, PSMB2, SPN, RAB8A, FLT3, TXNDC17, CDK2, BTF3, NFATC1, ATP6V1A, FSCN1, FCGR2C, CCNB2, NCAPG, KAT2B, BCL6, CTTN, NCSTN, CCND2, PSMA7, PLCG1, EPB41, ACTR3, PIAS2, IL5RA, CPAP, CD9, INPP5D, NTN1, A2M, SNRPA, CCNA1, RPL19, ANXA6, PDIA3, ITGB1, FHL1, SLC39A4, GLUL, CCND1, GATA2, ANXA1, ATAD3A, CAMKK2, CCNA2, BLNK, TCTN3, SGK1, NTRK1, HERPUD1, CCDC8, FIRRM, STX6, ULK2, RFC4, RPL12, NOP56, CDKN1B, TNFRSF10D, PDCD5, ZBTB16, TUBB6, E2F1, HPRT1, AURKB, LRRK2, RPS13, TREM2, GJA1, IRF4, JUP, SFPQ, RORC, SLC2A4, ARPC3, CTSC, RPL11, PRLR, BCAP31, ITPRIPL1, CHST8, GFI1, ERP29, CASP8, APBB1IP, CEBPA, VIPR1, GRK2, TUBA1A, P4HB, BUB1, SPP1, LGMN, LMAN1, SLC7A3, EIF3B, TMEFF1, TAGLN2, HNRNPAB, WDR48, ANK2, ETS2, STAT5A, IGF2BP3, PACC1, CXCR4, GATA3, EPAS1, VIM, PXN, PIP4K2A, IL2RG, CRY1, HNRNPA1, RAF1, TNFRSF1A, CD79B, CSF3R, UACA, PFN2, TNFSF13B, CSK, MAPK13, KCNA6, SYNJ1, SEC24D, GSTK1, BCL2, BIRC5, KLRC2, FOXP3, POLR2D, INSR, TLR2, KIF2C, CD59, KLRK1, ANK3, BCAR1, CALM3, RPS25, TMEM171, CNTNAP3, UHRF1, KPNA2, RPLP1, PAK1, CTSD, BYSL, EIF4A1, TSC22D1, TPM3, CYFIP1, ADARB1, PTGER3, TCTN1, TLR9, AR, CALM1, SRC, STK4, NOTCH1, LDHA, PFKP, SELENON, TKT, NME2, IL1R1, VEGFA, CTNNB1, CDC6, MCC, PTGS2, RPGRIP1, FYN, MBP, MYB, RFC2, CENPA, HDAC4, CYFIP2, TMEM51, LYN, HIF1A, LMNB1, TEC, TRIP6, PRPF19, ANXA11, TRIP13, NR3C1, KHDRBS1, CORO1C, ATP1A3, CENPE, MYO10, MYO5A, EZH2, KCTD12, ELMO1, PSME4, APOE, MS4A1, TRAF2, FABP5, DSN1, PLS3, TRERF1, VDR, RUVBL1, GHR, IFI16, EIF3I, NCK2, MAZ, KCNA3, FOXM1, RPS19, HOMER2, RPS2, RPS6KA1, RAD51, SOX4, FCGRT, SERPINA1, VAV3, RPS23, ITGA4, GABARAPL1, HSPE1, SERBP1, LGALS3, WIPF1, CLIC4, RUNX3, TMEM63B, CLU, IL9R, SLC39A11, PDIA4, NLE1, UXS1, CFTR, PDK1, PPARG, S100A11, TXN, RAB30, NR2F2, PVRIG, FLNA, ZAP70, USHBP1, CSTB, SNCA, LPAR1, SREBF2, RANGAP1, CNNM1, ITM2B, BATF, TARDBP, NASP, BUB1B, FLNC, SPINT2, SORT1, YAP1, IFITM3, SPTBN4, TUBA3D, RARA, COL14A1, TUBA1C, NCAM1, KIF14, ARPC1B, ESR1, LTA4H, VCL, DISC1, PRKCE, SUCLG2, ITGA6, STAT4, RPN2, HDAC1, LIMA1, KPNA5, ATP1A1, CALD1, CD44, WDFY3, ANK1, KCNJ8, CHEK2, GAB1, YES1, TMED10, UBE2I, MET, THY1, STXBP4, TUBA1B, DAPP1, CD79A, POMC, TMED9, RTN3, EPS8, FEN1, SACM1L, IL6ST, ENO2, ELMO2, POLR2J, ITGA8, TCF3, ACVR1, RANBP1, CDC20, NUF2, RCC2, ATP6V1B2, SHMT2, GTSE1, SLC1A5, DTL, RPL14, NPHP1, PTK2B, TTC13, PIM1, PCLAF, PIP5K1B, ATIC, CDCA8, SMAD4, NAP1L1, EPHB4, CDK1, FLNB, CTNND1, NUP85, ARF6, RCC1, YWHAH, EXO1, IRAK1, RRM2, AP1S2, OSMR, PRKCQ, YBX1, SCN2B, MCM5, CAV1, PDIA6, HNRNPD, SYVN1, PLK1, TGFA, KIT, TOP2B, PRKCD, RPL35A, GABRE, TUBB, CD160, DOCK1, RAB5IF, SQSTM1, FATE1, TPM1, CDC25C, H1-2, LMNA, TLR3, DLG4, F5, EGF, RPS27A, KCNMA1, FN1, TUBB2A, RPL23, PAG1, SHC1, PPA1, PRKACA, SKA1, PTPRCAP, TFAP2C

Column: 41467_2021_Article_27651.nxml--Gene
Caption: TCGA to identify genetic aberrations that may be associated with response or resistance to anti-PD-**1**  Compounds, genetic alterations, and immune-infiltration score correlations of the selected genes identified for TCGA SKCMEEF2HDAC4EIF3BPRKCEPRMT5PTK2MYCCDK4GSK3BPRMT1B2MIFNGR1UBC
Genes (13): B2M, IFNGR1, PTK2, HDAC4, CDK4, PRMT5, EIF3B, GSK3B, EEF2, PRKCE, UBC, MYC, PRMT1
